Paper: PMC12248881
Source: Rummagene, which extracts columns of genes from supplementary tables. Genes are given as human symbols even where the study used another organism, and not in the table's order.

Column: foods-14-02366.nxml-Table_2-Cheese_Sample; foods-14-02366.nxml-Table_3-Cheese_Sample
Genes (10): C2 C5 C12orf57 C9 PLAC8 C7 C4A C6 SUPT20H C3
